Paper: PMC5905700 (part 3 of 4)
Gene lists read by software from the paper's tables and supplementary files (Rummagene). Names were converted to human gene symbols, whatever the organism studied; row order is not kept.

Column: 41586_2017_BFnature22973_MOESM2_ESM.xlsx-SHH_GISTIC_DEL-15q14
Caption: Supplementary TablesThis file contains a detailed summary of germline and somatic genomic alterations detected in the MB series. (XLSX 749 kb)
Genes (244): ACTC1, AFG2B, ANKRD63, AP4E1, APBA2, AQR, ARHGAP11A, ARHGAP11B, ARPP19, ATOSA, ATP10A, ATP8B4, AVEN, B2M, BAHD1, BCL2L10, BLOC1S6, BMF, BUB1B, C15orf62, CAPN3, CATSPER2, CCDC32, CCDC9B, CCNDBP1, CCPG1, CDAN1, CDIN1, CEP152, CGNL1, CHAC1, CHP1, CHRFAM7A, CHRM5, CHRNA7, CHST14, CKMT1A, CKMT1B, COPS2, COXFA4L3, CTDSPL2, CTXN2, CYFIP1, CYP19A1, DISP2, DLL4, DMXL2, DNAAF4, DNAJC17, DPH6, DTWD1, DUOX1, DUOX2, DUOXA1, DUOXA2, DUT, EHD4, EID1, EIF2AK4, EIF3J, ELL3, EMC4, EMC7, ENTREP2, EPB42, EXD1, FAM227B, FAN1, FBN1, FGF7, FMN1, FRMD5, FSIP1, GABPB1, GABRA5, GABRB3, GABRG3, GALK2, GANC, GATM, GCHFR, GJD2, GLDN, GNB5, GOLGA6L1, GOLGA6L6, GOLGA6L7, GOLGA8A, GOLGA8B, GOLGA8F, GOLGA8G, GOLGA8H, GOLGA8J, GOLGA8K, GOLGA8M, GOLGA8N, GOLGA8O, GOLGA8R, GOLGA8S, GOLGA8T, GOLM2, GPR176, GREM1, HAUS2, HDC, HERC2, HYPK, INO80, ITPKA, IVD, JMJD7, JMJD7-PLA2G4B, KATNBL1, KLF13, KNL1, KNSTRN, LCMT2, LEO1, LPCAT4, LRRC57, LTK, LYSMD2, MAGEL2, MAP1A, MAPDA, MAPK6, MAPKBP1, MEIS2, MFAP1, MGA, MKRN3, MNS1, MTMR10, MYEF2, MYO5A, MYO5C, NDN, NDUFAF1, NEDD4, NIPA1, NIPA2, NOP10, NPAP1, NSMCE3, NUSAP1, NUTM1, OCA2, OIP5, ONECUT1, OR4M2, OR4N4, OTUD7A, PAK6, PATL2, PDIA3, PGBD4, PHGR1, PIERCE2, PIGB, PLA2G4B, PLA2G4D, PLA2G4E, PLA2G4F, PLCB2, POTEB, POTEB2, PPIP5K1, PPP1R14D, PRTG, PYGO1, RAB27A, RAD51, RASGRP1, RFX7, RHOV, RMDN3, RPAP1, RPUSD2, RSL24D1, RTF1, RYR3, SCG3, SCG5, SECISBP2L, SEMA6D, SERF2, SERINC4, SHC4, SHF, SLC12A1, SLC12A6, SLC24A5, SLC27A2, SLC28A2, SLC30A4, SNAP23, SNRPN, SNURF, SORD, SPG11, SPINT1, SPPL2A, SPRED1, SPTBN5, SQOR, SRP14, STARD9, STRC, TCF12, TERB2, TEX9, TGM5, TGM7, THBS1, TIPE3, TJP1, TMCO5A, TMEM62, TMEM87A, TMOD2, TMOD3, TP53BP1, TRIM69, TRPM1, TRPM7, TSLIG3B, TTBK2, TUBGCP4, TUBGCP5, TYRO3, UBE3A, UBR1, UNC13C, USP50, USP8, VPS18, VPS39, WDR72, WDR76, ZFYVE19, ZNF106, ZNF280D, ZNF770, ZSCAN29

Column: 41586_2017_BFnature22973_MOESM2_ESM.xlsx-SHH_GISTIC_DEL-10q11_21
Caption: Supplementary TablesThis file contains a detailed summary of germline and somatic genomic alterations detected in the MB series. (XLSX 749 kb)
Genes (238): A1CF, ADAMTS14, ADIRF, ADK, ADO, AGAP4, AGAP5, AGAP6, AGAP9, AIFM2, ALOX5, ANAPC16, ANK3, ANKRD30A, ANKRD30BL, ANTXRL, ANXA11, ANXA7, ANXA8, ANXA8L1, AP3M1, ARHGAP22, ARID5B, ASAH2, ASAH2B, ASCC1, ATAD1, ATOH7, BICC1, BMPR1A, BMS1, C10orf105, C10orf53, C10orf71, CABCOCO1, CAMK2G, CCAR1, CCDC6, CCSER2, CDH23, CDHR1, CDK1, CFAP70, CHAT, CHCHD1, CHST3, CISD1, COL13A1, COMTD1, CSGALNACT2, CSTF2T, CTNNA3, CXCL12, DDIT4, DDX21, DDX50, DEPP1, DKK1, DLG5, DNA2, DNAJB12, DNAJC12, DNAJC9, DRGX, DUSP29, DYDC1, DYDC2, ECD, EGR2, EIF4EBP2, EIF5AL1, ERCC6, FAM13C, FAM149B1, FAM170B, FAM241B, FAM25A, FAM25C, FAM25G, FRMPD2, FXYD4, FZD8, GDF10, GDF2, GHITM, GJD4, GLUD1, GPR15LG, GPRIN2, GRID1, HERC4, HK1, HKDC1, HNRNPF, HNRNPH3, IPMK, JMJD1C, KAT6B, KCNMA1, KIFBP, KLLN, LDB3, LIPJ, LRIT1, LRIT2, LRMDA, LRRC18, LRRC20, LRRTM3, MACROH2A2, MAPK8, MAT1A, MBL2, MCU, MICU1, MINPP1, MMRN2, MRLN, MRPS16, MSMB, MSS51, MYOZ1, MYPN, NCOA4, NDST2, NEUROG3, NODAL, NPFFR1, NPY4R, NRBF2, NRG3, NUDT13, NUTM2A, NUTM2B, NUTM2D, OGDHL, OIT3, OPN4, OR13A1, P4HA1, PALD1, PAPSS2, PARG, PBLD, PCBD1, PCDH15, PGBD3, PHYHIPL, PLA2G12B, PLAC9, PLAU, POFUT4, POLR3A, PPA1, PPIF, PPP3CB, PRF1, PRKG1, PRXL2A, PSAP, PTEN, PTPN20, RASGEF1A, RASSF4, RBP3, REEP3, RET, RGR, RHOBTB1, RNLS, RPS24, RTKN2, RUFY2, SAMD8, SAR1A, SEC24C, SFTPA1, SFTPA2, SFTPD, SGMS1, SGPL1, SH2D4B, SHLD2, SIRT1, SLC16A9, SLC18A3, SLC25A16, SLC29A3, SNCG, SPOCK2, SRGN, STOX1, SUPV3L1, SYNPO2L, SYT15, TACR2, TBATA, TET1, TFAM, TIMM23, TIMM23B, TMEM254, TMEM26, TMEM273, TMEM72, TSPAN14, TSPAN15, TYSND1, UBE2D1, UNC5B, USP54, VCL, VDAC2, VPS26A, VSIR, VSTM4, WAPL, WASHC2A, WASHC2C, WDFY4, ZCCHC24, ZFAND4, ZMIZ1, ZNF22, ZNF239, ZNF248, ZNF25, ZNF32, ZNF33A, ZNF33B, ZNF365, ZNF37A, ZNF485, ZNF487, ZNF488, ZNF503, ZSWIM8, ZWINT

Column: 41586_2017_BFnature22973_MOESM2_ESM.xlsx-SHH_GISTIC_DEL-19q13_41
Caption: Supplementary TablesThis file contains a detailed summary of germline and somatic genomic alterations detected in the MB series. (XLSX 749 kb)
Genes (490): A1BG, ACP4, ADM5, AKT1S1, ALDH16A1, AP2A1, AP2S1, APOC1, APOC2, APOC4, APOE, ARHGAP35, ASPDH, ATF5, AURKC, BAX, BBC3, BCAM, BCAT2, BCL2L12, BCL3, BICRA, BLOC1S3, BRSK1, BSPH1, C19orf18, C19orf73, C19orf81, C19orf84, C5AR1, C5AR2, CA11, CABP5, CACNG6, CACNG7, CACNG8, CALM3, CARD8, CBLC, CCDC106, CCDC61, CCDC8, CCDC9, CD33, CD37, CDC42EP5, CEACAM16, CEACAM18, CEACAM19, CEACAM20, CGB1, CGB2, CGB5, CGB7, CGB8, CHMP2A, CKM, CLASRP, CLDND2, CLEC11A, CLPTM1, CNOT3, COX6B2, CPT1C, CRX, CTU1, CYTH2, DACT3, DBP, DHDH, DHX34, DKKL1, DMPK, DMWD, DNAAF3, DPRX, DUXA, EHD2, ELSPBP1, EMC10, EML2, EMP3, EPN1, EPS8L1, ERCC1, ERCC2, ERVV-1, ERVV-2, ETFB, EXOC3L2, FBXO46, FCAR, FCGRT, FGF21, FIZ1, FKRP, FLT3LG, FOSB, FOXA3, FPR1, FPR2, FPR3, FTL, FUT1, FUT2, FUZ, GALP, GARIN5A, GARIN5B, GEMIN7, GFY, GIPR, GNG8, GP6, GPR32, GPR4, GRIN2D, GRWD1, GYS1, HAS1, HIF3A, HRC, HSD17B14, HSPBP1, IGFL1, IGFL2, IGFL3, IGFL4, IGLON5, IGSF23, IL11, IL4I1, INAFM1, IRF2BP1, IRF3, IRGC, ISOC2, IZUMO1, IZUMO2, JOSD2, KASH5, KCNA7, KCNC3, KCNJ14, KCNN4, KDELR1, KIR2DL1, KIR2DL3, KIR2DL4, KIR2DS4, KIR3DL1, KIR3DL2, KIR3DL3, KLC3, KLK1, KLK10, KLK11, KLK12, KLK13, KLK14, KLK15, KLK2, KLK3, KLK4, KLK5, KLK6, KLK7, KLK8, KLK9, KMT5C, KPTN, LAIR1, LAIR2, LENG1, LENG8, LENG9, LHB, LIG1, LILRA1, LILRA2, LILRA3, LILRA4, LILRA5, LILRA6, LILRB1, LILRB2, LILRB3, LILRB4, LILRB5, LIM2, LIN7B, LMTK3, LRRC4B, LYPD5, MAMSTR, MARK4, MBOAT7, MED25, MEIS3, MYADM, MYBPC2, MYH14, MYPOP, MZF1, NANOS2, NAPA, NAPSA, NAT14, NCR1, NDUFA3, NECTIN2, NKG7, NKPD1, NLRP11, NLRP12, NLRP13, NLRP2, NLRP4, NLRP5, NLRP7, NLRP8, NLRP9, NOP53, NOSIP, NOVA2, NPAS1, NR1H2, NTF4, NTN5, NUCB1, NUP62, ODAD1, OPA3, OSCAR, PEG3, PGLYRP1, PIH1D1, PLA2G4C, PLEKHA4, PNKP, PNMA8A, PNMA8B, POLD1, POLR1G, PPFIA3, PPM1N, PPP1R12C, PPP1R13L, PPP1R15A, PPP1R37, PPP2R1A, PPP5C, PPP6R1, PRKCG, PRKD2, PRMT1, PRPF31, PRR12, PRRG2, PTGIR, PTH2, PTOV1, PTPRH, PVR, QPCTL, RASIP1, RCN3, RDH13, RELB, RFPL4A, RFPL4AL1, RPL13A, RPL18, RPL28, RPS11, RPS5, RPS9, RRAS, RSPH6A, RTN2, RUVBL2, SACK1E, SAE1, SBK2, SBK3, SCAF1, SELENOW, SHANK1, SHISA7, SIGLEC10, SIGLEC11, SIGLEC12, SIGLEC14, SIGLEC16, SIGLEC5, SIGLEC6, SIGLEC7, SIGLEC8, SIGLEC9, SIGLECL1, SIX5, SLC17A7, SLC1A5, SLC27A5, SLC6A16, SLC8A2, SMG9, SMIM17, SNRNP70, SNRPD2, SPACA4, SPACA6, SPHK2, SPIB, SSC5D, STRN4, SULT2A1, SULT2B1, SYMPK, SYNGR4, SYT3, SYT5, TARM1, TBC1D17, TEAD2, TFPT, TMC4, TMEM143, TMEM150B, TMEM160, TMEM190, TMEM238, TMEM86B, TNNI3, TNNT1, TOMM40, TPRX1, TRAPPC6A, TRIM28, TRPM4, TSEN34, TSKS, TTYH1, TULP2, U2AF2, UBE2M, UBE2S, USP29, VASP, VN1R1, VN1R2, VN1R4, VRK3, VSIG10L, VSTM1, ZBTB45, ZC3H4, ZFP28, ZIK1, ZIM2, ZIM3, ZNF112, ZNF114, ZNF132, ZNF134, ZNF135, ZNF154, ZNF155, ZNF160, ZNF17, ZNF175, ZNF180, ZNF211, ZNF221, ZNF222, ZNF223, ZNF224, ZNF225, ZNF226, ZNF227, ZNF229, ZNF230, ZNF233, ZNF234, ZNF235, ZNF256, ZNF264, ZNF274, ZNF28, ZNF283, ZNF284, ZNF285, ZNF296, ZNF304, ZNF320, ZNF324, ZNF324B, ZNF329, ZNF331, ZNF347, ZNF350, ZNF404, ZNF415, ZNF416, ZNF417, ZNF418, ZNF419, ZNF432, ZNF444, ZNF446, ZNF45, ZNF460, ZNF468, ZNF470, ZNF471, ZNF473, ZNF480, ZNF497, ZNF524, ZNF525, ZNF528, ZNF530, ZNF534, ZNF541, ZNF543, ZNF544, ZNF547, ZNF548, ZNF549, ZNF550, ZNF551, ZNF552, ZNF577, ZNF578, ZNF579, ZNF580, ZNF581, ZNF582, ZNF583, ZNF584, ZNF586, ZNF587, ZNF587B, ZNF600, ZNF606, ZNF610, ZNF611, ZNF613, ZNF614, ZNF615, ZNF616, ZNF628, ZNF649, ZNF665, ZNF667, ZNF671, ZNF677, ZNF701, ZNF71, ZNF749, ZNF761, ZNF765, ZNF766, ZNF772, ZNF773, ZNF776, ZNF784, ZNF787, ZNF8, ZNF805, ZNF808, ZNF813, ZNF814, ZNF816, ZNF816-ZNF321P, ZNF83, ZNF835, ZNF836, ZNF837, ZNF841, ZNF845, ZNF865, ZNF880, ZSCAN1, ZSCAN18, ZSCAN22, ZSCAN4, ZSCAN5A, ZSCAN5B, ZSWIM9

Column: 41586_2017_BFnature22973_MOESM2_ESM.xlsx-SHH_GISTIC_DEL-5q11_2
Caption: Supplementary TablesThis file contains a detailed summary of germline and somatic genomic alterations detected in the MB series. (XLSX 749 kb)
Genes (836): ABLIM3, ACOT12, ACSL6, ACTBL2, ADAM19, ADAMTS12, ADAMTS16, ADAMTS19, ADAMTS2, ADAMTS6, ADCY2, ADGRV1, ADRA1B, ADRB2, AFAP1L1, AFF4, AGGF1, AGXT2, AHRR, AK6, ALDH7A1, AMACR, ANKDD1B, ANKH, ANKHD1, ANKHD1-EIF4EBP3, ANKRA2, ANKRD31, ANKRD33B, ANKRD34B, ANKRD55, ANXA2R, ANXA6, AP3B1, AP3S1, APBB3, APC, ARAP3, ARB2A, ARHGAP26, ARHGEF28, ARHGEF37, ARL10, ARL14EPL, ARL15, ARRDC3, ARSB, ARSI, ARSK, ATG10, ATG12, ATOX1, ATP10B, ATP6V0E1, ATPSCKMT, B4GALT7, BASP1, BDP1, BHMT, BHMT2, BNIP1, BOD1, BRD8, BRD9, BRIX1, BTF3, BTNL3, BTNL8, BTNL9, C1QTNF2, C1QTNF3, C5orf15, C5orf22, C5orf24, C5orf34, C5orf46, C5orf47, C5orf52, C5orf58, C5orf63, C6, C7, C9, CAMK2A, CAMK4, CAMLG, CANX, CAPSL, CARD6, CARTPT, CAST, CATSPER3, CBY3, CCDC112, CCDC125, CCDC127, CCDC152, CCDC69, CCL28, CCNB1, CCNG1, CCNH, CCNI2, CCNJL, CCNO, CCT5, CD14, CD180, CD74, CDC20B, CDC23, CDC25C, CDC42SE2, CDH10, CDH12, CDH18, CDH6, CDH9, CDHR2, CDK7, CDKL3, CDO1, CDX1, CENPH, CENPK, CEP120, CEP72, CERT1, CETN3, CFAP90, CHD1, CHSY3, CKMT2, CLINT1, CLK4, CLPTM1L, CLTB, CMBL, CMYA5, CNOT6, CNOT8, COL23A1, COMMD10, COX7C, CPEB4, CPLANE1, CPLX2, CREBRF, CRHBP, CSF1R, CSF2, CSNK1A1, CSNK1G3, CTNNA1, CTNND2, CTXN3, CWC27, CXCL14, CXXC5, CYFIP2, CYSTM1, DAB2, DAP, DBN1, DCANP1, DCP2, DCTN4, DDX4, DDX41, DDX46, DELE1, DEPDC1B, DHFR, DHX29, DIAPH1, DIMT1, DMGDH, DMXL1, DNAH5, DNAJC18, DNAJC21, DND1, DOCK2, DOK3, DPYSL3, DRD1, DROSHA, DTWD2, DUSP1, EBF1, ECSCR, EDIL3, EFCAB9, EFNA5, EGFLAM, EGR1, EIF4E1B, EIF4EBP3, ELL2, ELOVL7, EMB, ENC1, EPB41L4A, ERAP1, ERAP2, ERBIN, ERCC8, ERGIC1, ESM1, ETF1, EXOC3, F12, F2R, F2RL1, F2RL2, FABP6, FAF2, FAM114A2, FAM13B, FAM151B, FAM153A, FAM169A, FAM170A, FAM174A, FAM193B, FAM53C, FAM81B, FASTKD3, FAT2, FAXDC2, FBLL1, FBN2, FBXL17, FBXL7, FBXO38, FBXO4, FBXW11, FCHO2, FCHSD1, FEM1C, FER, FGF1, FGF10, FGF18, FGFR4, FLT4, FNDC9, FNIP1, FOXD1, FOXI1, FST, FSTL4, FTMT, FYB1, G3BP1, GABRA1, GABRA6, GABRB2, GABRG2, GABRP, GALNT10, GAPT, GARIN3, GCNT4, GDF9, GDNF, GEMIN5, GFM2, GFPT2, GFRA3, GHR, GIN1, GLRA1, GLRX, GM2A, GMCL2, GNPDA1, GOLPH3, GPBP1, GPR150, GPR151, GPRIN1, GPX3, GPX8, GRAMD2B, GRIA1, GRK6, GRM6, GRPEL2, GRXCR2, GTF2H2, GTF2H2C, GTF2H2C_2, GZMA, GZMK, HAND1, HAPLN1, HARS1, HARS2, HAVCR1, HAVCR2, HBEGF, HCN1, HDAC3, HEXB, HIGD2A, HINT1, HK3, HMGCR, HMGCS1, HMGXB3, HMHB1, HMMR, HNRNPA0, HNRNPAB, HNRNPH1, HOMER1, HRH2, HSD17B4, HSPA4, HSPA9, HSPB3, HTR1A, HTR4, ICE1, IGIP, IK, IL12B, IL13, IL17B, IL3, IL31RA, IL4, IL5, IL6ST, IL7R, IL9, INSYN2B, IPO11, IQGAP2, IRF1, IRGM, IRX1, IRX2, IRX4, ISL1, ISOC1, ITGA1, ITGA2, ITK, JADE2, JAKMIP2, JMY, KCNIP1, KCNMB1, KCNN2, KCTD16, KDM3B, KGD4, KIAA0825, KIAA1191, KIF20A, KIF2A, KIF3A, KIF4B, KLHL3, LARP1, LARS1, LCP2, LEAP2, LECT2, LHFPL2, LIFR, LIX1, LMAN2, LMBRD2, LMNB1, LNPEP, LOX, LPCAT1, LRRC14B, LRRC70, LRRTM2, LSM11, LTC4S, LVRN, LYRM7, LYSMD3, MACIR, MACROH2A1, MAML1, MAN2A1, MAP1B, MAP3K1, MAPK9, MARVELD2, MAST4, MAT2B, MATR3, MBLAC2, MCC, MCCC2, MCIDAS, MCTP1, MED10, MED7, MEF2C, MEGF10, MFAP3, MGAT1, MGAT4B, MIER3, MINAR2, MOCS2, MRNIP, MROH2B, MRPL22, MRPL36, MRPS27, MRPS30, MSH3, MSX2, MTMR12, MTREX, MTRR, MTX3, MXD3, MYO10, MYOT, MYOZ3, MZB1, N4BP3, NADK2, NAIP, NDFIP1, NDST1, NDUFA2, NDUFAF2, NDUFS4, NDUFS6, NEURL1B, NEUROG1, NHP2, NIM1K, NIPAL4, NIPBL, NKD2, NKX2-5, NLN, NME5, NMUR2, NNT, NOP16, NPM1, NPR3, NR2F1, NR3C1, NREP, NRG2, NSA2, NSD1, NSG2, NSUN2, NUDCD2, NUDT12, NUP155, OCLN, OR2V1, OR2V2, OR2Y1, OR4F16, OR4F29, OSMR, OTP, OTULIN, OTULINL, OXCT1, P4HA2, PAIP1, PAIP2, PAM, PANK3, PARP8, PCBD2, PCDH1, PCDH12, PCDHA1, PCDHA10, PCDHA11, PCDHA12, PCDHA13, PCDHA2, PCDHA3, PCDHA4, PCDHA5, PCDHA6, PCDHA7, PCDHA8, PCDHA9, PCDHAC1, PCDHAC2, PCDHB1, PCDHB10, PCDHB11, PCDHB12, PCDHB13, PCDHB14, PCDHB15, PCDHB16, PCDHB2, PCDHB3, PCDHB4, PCDHB5, PCDHB6, PCDHB7, PCDHB8, PCDHB9, PCDHGA1, PCDHGA10, PCDHGA11, PCDHGA12, PCDHGA2, PCDHGA3, PCDHGA4, PCDHGA5, PCDHGA6, PCDHGA7, PCDHGA8, PCDHGA9, PCDHGB1, PCDHGB2, PCDHGB3, PCDHGB4, PCDHGB5, PCDHGB6, PCDHGB7, PCDHGC3, PCDHGC4, PCDHGC5, PCSK1, PCYOX1L, PDCD6, PDE4D, PDE6A, PDE8B, PDGFRB, PDLIM4, PDLIM7, PDZD2, PELO, PFDN1, PFN3, PGGT1B, PHAX, PHYKPL, PIK3R1, PITX1, PJA2, PKD2L2, PLAC8L1, PLCXD3, PLEKHG4B, PLK2, PLPP1, POC5, POLK, POLR3G, POU4F3, POU5F2, PPARGC1B, PPIC, PPIP5K2, PPP1R2B, PPP2CA, PPP2R2B, PPWD1, PRDM6, PRDM9, PRELID1, PRELID2, PRKAA1, PRLR, PROB1, PROP1, PRR16, PRR7, PRRC1, PSD2, PTCD2, PTGER4, PTTG1, PURA, PWWP2A, RAB24, RAB3C, RACK1, RAD1, RAD17, RAD50, RAI14, RANBP17, RANBP3L, RAPGEF6, RARS1, RASA1, RASGEF1C, RASGRF2, RBM22, RBM27, REEP2, REEP5, RELL2, RETREG1, RFESD, RGMB, RGS14, RGS7BP, RHOBTB3, RICTOR, RIMOC1, RIOK2, RMND5B, RNF130, RNF14, RNF145, RNF180, RNF44, ROPN1L, RPL26L1, RPL37, RPS14, RPS23, RUFY1, RXFP3, S100Z, SAP30L, SAR1B, SCAMP1, SCGB3A1, SCGB3A2, SDHA, SEC24A, SELENOP, SEMA5A, SEMA6A, SERF1A, SERF1B, SERINC5, SETD9, SFXN1, SGCD, SGTB, SH3PXD2B, SH3RF2, SH3TC2, SHISAL2B, SHROOM1, SIL1, SIMC1, SKIC3, SKP1, SKP2, SLC12A2, SLC12A7, SLC1A3, SLC22A4, SLC22A5, SLC23A1, SLC25A2, SLC25A46, SLC25A48, SLC26A2, SLC27A6, SLC30A5, SLC34A1, SLC35A4, SLC36A1, SLC36A2, SLC36A3, SLC38A9, SLC45A2, SLC4A9, SLC6A18, SLC6A19, SLC6A3, SLC6A7, SLC9A3, SLCO4C1, SLCO6A1, SLF1, SLIT3, SLU7, SMAD5, SMIM15, SMIM23, SMIM3, SMN1, SMN2, SNCAIP, SNCB, SNX18, SNX2, SNX24, SOWAHA, SOX30, SPARC, SPATA24, SPATA9, SPDL1, SPEF2, SPINK1, SPINK13, SPINK14, SPINK5, SPINK6, SPINK7, SPINK9, SPMIP10, SPOCK1, SPRY4, SPZ1, SQSTM1, SRA1, SRD5A1, SREK1, SREK1IP1, SRFBP1, SRP19, SSBP2, ST8SIA4, STARD4, STC2, STING1, STK10, STK32A, SUB1, SV2C, SYNPO, TAF7, TAF9, TARS1, TAS2R1, TBC1D9B, TBCA, TCERG1, TCF7, TCOF1, TENM2, TENT2, TENT4A, TERT, TGFBI, THBS4, THG1L, THOC3, TICAM2, TIFAB, TIGD6, TIMD4, TLX3, TMCO6, TMED7, TMED7-TICAM2, TMED9, TMEM161B, TMEM167A, TMEM171, TMEM174, TMEM232, TMEM267, TNFAIP8, TNIP1, TNPO1, TPPP, TRAPPC13, TRIM23, TRIM36, TRIM41, TRIM52, TRIM7, TRIO, TRIP13, TRPC7, TSLP, TSPAN17, TSSK1B, TTC1, TTC23L, TTC33, TXNDC15, UBE2B, UBE2D2, UBE2QL1, UBLCP1, UBTD2, UGT3A1, UGT3A2, UIMC1, UNC5A, UQCRQ, UTP15, VCAN, VDAC1, WDR36, WDR41, WDR55, WDR70, WNT8A, WWC1, XRCC4, XTBD1, YIPF5, YTHDC2, ZBED3, ZBED8, ZBTB35, ZCCHC10, ZCCHC9, ZDHHC11, ZFP2, ZFP62, ZFR, ZFYVE16, ZMAT2, ZNF300, ZNF346, ZNF354A, ZNF354B, ZNF354C, ZNF366, ZNF454, ZNF474, ZNF608, ZNF622, ZNF879, ZSWIM6

Column: 41586_2017_BFnature22973_MOESM2_ESM.xlsx-GRP3_GISTIC_AMP-12q24_33
Caption: Supplementary TablesThis file contains a detailed summary of germline and somatic genomic alterations detected in the MB series. (XLSX 749 kb)
Genes (145): AACS, ABCB9, ACADS, ADGRD1, ANAPC5, ANHX, ANKLE2, ARL6IP4, ATP6V0A2, B3GNT4, BCL7A, BICDL1, BRI3BP, C12orf43, CABP1, CAMKK2, CCDC60, CCDC62, CCDC92, CDK2AP1, CFAP251, CHFR, CIT, CLIP1, COQ5, COX6A1, DDX51, DDX55, DENR, DHX37, DIABLO, DNAH10, DYNLL1, EIF2B1, EP400, FBRSL1, FBXO21, FBXW8, FZD10, GALNT9, GATC, GCN1, GLT1D1, GOLGA3, GTF2H3, HCAR1, HCAR2, HCAR3, HIP1R, HNF1A, HPD, HRK, HSPB8, IL31, KDM2B, KMT5A, KNTC1, KSR2, LRCOL1, LRRC43, MAP1LC3B2, MED13L, MLEC, MLXIP, MMP17, MORN3, MPHOSPH9, MSI1, MTRFR, NCOR2, NOC4L, NOS1, OASL, OGFOD2, ORAI1, P2RX2, P2RX4, P2RX7, PEBP1, PGAM5, PITPNM2, PIWIL1, PLA2G1B, POLE, POP5, PRKAB1, PSMD9, PUS1, PXMP2, PXN, RAB35, RAN, RBM19, RFC5, RFLNA, RHOF, RILPL1, RILPL2, RIMBP2, RNF10, RNF34, RNFT2, RPLP0, RSRC2, SBNO1, SCARB1, SETD1B, SFSWAP, SIRT4, SLC15A4, SNRNP35, SPPL3, SPRING1, SRRM4, SRSF9, STX2, SUDS3, TAOK3, TBX3, TBX5, TCTN2, TESC, TMED2, TMEM120B, TMEM132B, TMEM132C, TMEM132D, TMEM233, TRIAP1, UBC, ULK1, UNC119B, VPS33A, VPS37B, VSIG10, WSB2, ZCCHC8, ZNF10, ZNF140, ZNF26, ZNF268, ZNF605, ZNF664, ZNF84, ZNF891

Column: 41586_2017_BFnature22973_MOESM2_ESM.xlsx-GRP3_GISTIC_AMP-1q44
Caption: Supplementary TablesThis file contains a detailed summary of germline and somatic genomic alterations detected in the MB series. (XLSX 749 kb)
Genes (208): ABCB10, ACBD3, ACTA1, ACTN2, ADSS2, AGT, AHCTF1, AIDA, AKT3, ARF1, ARID4B, ARV1, B3GALNT2, BPNT1, BROX, C1orf115, C1orf198, C1orf35, CAPN2, CAPN8, CAPN9, CATSPERE, CCDC185, CCSAP, CDC42BPA, CEP170, CHML, CHRM3, CNIH3, CNIH4, CNST, COA6, COG2, COQ8A, COX20, DEGS1, DESI2, DISC1, DISP1, DNAH14, DRC8, DUSP10, EDARADD, EGLN1, ENAH, EPHX1, EPRS1, ERO1B, ESRRG, EXO1, EXOC8, FAM177B, FAM89A, FBXO28, FH, FMN2, FSAF1, GALNT2, GCSAML, GGPS1, GJC2, GNG4, GNPAT, GPATCH2, GPR137B, GREM2, GUK1, H2AC25, H2BC26, H3-3A, H3-4, HEATR1, HHIPL2, HLX, HNRNPU, IARS2, IBA57, IRF2BP2, ITPKB, JMJD4, KCNK1, KIF26B, KMO, LBR, LEFTY1, LEFTY2, LGALS8, LIN9, LYPD8, LYPLAL1, LYST, MAP10, MAP1LC3C, MARK1, MIA3, MIXL1, MRPL55, MT1HL1, MTR, NID1, NLRP3, NTPCR, NUP133, NVL, OBSCN, OPN3, OR11L1, OR13G1, OR14A16, OR14C36, OR14I1, OR1C1, OR2AK2, OR2B11, OR2C3, OR2G2, OR2G3, OR2G6, OR2L13, OR2L2, OR2L3, OR2L5, OR2L8, OR2M2, OR2M3, OR2M4, OR2M5, OR2M7, OR2T1, OR2T10, OR2T11, OR2T12, OR2T2, OR2T27, OR2T29, OR2T3, OR2T33, OR2T34, OR2T35, OR2T4, OR2T5, OR2T6, OR2T8, OR2W3, OR6F1, PARP1, PCNX2, PGBD2, PGBD5, PLD5, PRSS38, PSEN2, PYCR2, RAB3GAP2, RAB4A, RBM34, RGS7, RHOU, RNF187, RRP15, RYR2, SCCPDH, SDCCAG8, SDE2, SH3BP5L, SIPA1L2, SLC30A10, SLC35F3, SMYD3, SNAP47, SPATA17, SPMIP3, SPRTN, SRP9, STUM, SUSD4, TAF1A, TAF5L, TARBP1, TBCE, TFB2M, TGFB2, TLR5, TMEM63A, TOMM20, TP53BP2, TRIM11, TRIM17, TRIM58, TRIM67, TSNAX, TTC13, URB2, VN1R5, WDR26, WDR64, WNT3A, WNT9A, ZBTB18, ZNF124, ZNF496, ZNF669, ZNF670, ZNF672, ZNF678, ZNF692, ZNF695, ZP4

Column: 41586_2017_BFnature22973_MOESM2_ESM.xlsx-GRP3_GISTIC_AMP-3p22_2
Caption: Supplementary TablesThis file contains a detailed summary of germline and somatic genomic alterations detected in the MB series. (XLSX 749 kb)
Genes (6): ACVR2B, EXOG, SCN10A, SCN11A, SCN5A, XYLB

Column: 41586_2017_BFnature22973_MOESM2_ESM.xlsx-GRP3_GISTIC_AMP-17q25_1
Caption: Supplementary TablesThis file contains a detailed summary of germline and somatic genomic alterations detected in the MB series. (XLSX 749 kb)
Genes (53): AANAT, ACOX1, CASKIN2, CDK3, CYGB, ERLN, EVPL, EXOC7, FBF1, FOXJ1, GALK1, GALR2, GGA3, GRB2, H3-3B, ITGB4, JMJD6, LLGL2, METTL23, MFSD11, MGAT5B, MIF4GD, MRPL38, MRPS7, MXRA7, MYO15B, PRCD, PRPSAP1, QRICH2, RECQL5, RHBDF2, RNF157, SAP30BP, SEC14L1, SLC25A19, SMIM5, SPHK1, SRP68, SRSF2, ST6GALNAC1, ST6GALNAC2, TEN1, TMEM94, TNRC6C, TRIM47, TRIM65, TSEN54, UBALD2, UBE2O, UNC13D, UNK, WBP2, ZACN

Column: 41586_2017_BFnature22973_MOESM2_ESM.xlsx-GRP3_GISTIC_AMP-12p13_32
Caption: Supplementary TablesThis file contains a detailed summary of germline and somatic genomic alterations detected in the MB series. (XLSX 749 kb)
Genes (58): ADIPOR2, AKAP3, ANO2, B4GALNT3, CACNA1C, CACNA2D4, CCDC77, CCND2, CD27, CD9, CHD4, CRACR2A, DCP1B, DYRK4, ERC1, FBXL14, FERRY3, FGF23, FGF6, FKBP4, FOXM1, GALNT8, GAPDH, IFFO1, IQSEC3, ITFG2, KCNA1, KCNA5, KCNA6, KDM5A, LRTM2, LTBR, MRPL51, NCAPD2, NDUFA9, NINJ2, NOP2, NRIP2, NTF3, PARP11, PLEKHG6, PRMT8, RAD51AP1, RAD52, RHNO1, SCNN1A, SLC6A12, SLC6A13, TAPBPL, TEAD4, TIGAR, TNFRSF1A, TSPAN9, TULP3, VAMP1, VWF, WNK1, WNT5B

Column: 41586_2017_BFnature22973_MOESM2_ESM.xlsx-GRP3_GISTIC_AMP-19q13_43
Caption: Supplementary TablesThis file contains a detailed summary of germline and somatic genomic alterations detected in the MB series. (XLSX 749 kb)
Genes (81): A1BG, AURKC, C19orf18, CHMP2A, DUXA, GALP, MZF1, NLRP13, NLRP5, NLRP8, PEG3, RPS5, SLC27A5, SMIM17, TRIM28, UBE2M, USP29, VN1R1, ZBTB45, ZFP28, ZIK1, ZIM2, ZIM3, ZNF132, ZNF134, ZNF135, ZNF154, ZNF17, ZNF211, ZNF256, ZNF264, ZNF274, ZNF304, ZNF324, ZNF324B, ZNF329, ZNF416, ZNF417, ZNF418, ZNF419, ZNF444, ZNF446, ZNF460, ZNF470, ZNF471, ZNF497, ZNF530, ZNF543, ZNF544, ZNF547, ZNF548, ZNF549, ZNF550, ZNF551, ZNF552, ZNF582, ZNF583, ZNF584, ZNF586, ZNF587, ZNF587B, ZNF606, ZNF667, ZNF671, ZNF71, ZNF749, ZNF772, ZNF773, ZNF776, ZNF787, ZNF8, ZNF805, ZNF814, ZNF835, ZNF837, ZSCAN1, ZSCAN18, ZSCAN22, ZSCAN4, ZSCAN5A, ZSCAN5B

Column: 41586_2017_BFnature22973_MOESM2_ESM.xlsx-GRP3_GISTIC_DEL-16q24_1
Caption: Supplementary TablesThis file contains a detailed summary of germline and somatic genomic alterations detected in the MB series. (XLSX 749 kb)
Genes (80): ACSF3, ADAD2, ANKRD11, APRT, ATP2C2, BANP, C16orf95, CA5A, CBFA2T3, CDH15, CDK10, CDT1, CHMP1A, CIBAR2, CLMB, COTL1, COX4I1, CPNE7, CRISPLD2, CTU2, CYBA, DBNDD1, DEF8, DNAAF1, DPEP1, DRC4, EMC8, FANCA, FBXO31, FOXC2, FOXF1, FOXL1, GALNS, GINS2, GSE1, HSBP1, HSDL1, IL17C, IRF8, JPH3, KCNG4, KIAA0513, KLHDC4, KLHL36, MAP1LC3B, MBTPS1, MC1R, MEAK7, MLYCD, MTHFSD, MVD, NECAB2, OSGIN1, PABPN1L, PIEZO1, PRDM7, RNF166, RPL13, SLC22A31, SLC38A8, SLC7A5, SNAI3, SPATA2L, SPATA33, SPG7, SPIRE2, TAF1C, TCF25, TRAPPC2L, TUBB3, USP10, VPS9D1, WFDC1, ZC3H18, ZCCHC14, ZDHHC7, ZFPM1, ZNF276, ZNF469, ZNF778

Column: 41586_2017_BFnature22973_MOESM2_ESM.xlsx-GRP3_GISTIC_DEL-5q35_2
Caption: Supplementary TablesThis file contains a detailed summary of germline and somatic genomic alterations detected in the MB series. (XLSX 749 kb)
Genes (25): ARL10, CDHR2, CLTB, EIF4E1B, FAF2, FGFR4, GPRIN1, HIGD2A, HK3, KIAA1191, LMAN2, MXD3, NOP16, NSD1, PRELID1, RAB24, RGS14, RNF44, SIMC1, SNCB, THOC3, TSPAN17, UIMC1, UNC5A, ZNF346

Column: 41586_2017_BFnature22973_MOESM2_ESM.xlsx-GRP3_GISTIC_DEL-10q26_2
Caption: Supplementary TablesThis file contains a detailed summary of germline and somatic genomic alterations detected in the MB series. (XLSX 749 kb)
Genes (116): ABRAXAS2, ACADSB, ADAM12, ADAM8, ADGRA1, ARMS2, ATE1, ATRNL1, BAG3, BCCIP, BNIP3, BTBD16, BUB3, C10orf120, C10orf143, C10orf88, C10orf90, CACUL1, CALY, CCDC172, CFAP46, CHST15, CLRN3, CPXM2, CTBP2, CUZD1, CYP2E1, DENND10, DHX32, DMBT1, DOCK1, DPYSL4, DUX4, EBF3, ECHS1, EDRF1, EEF1AKMT2, EIF3A, EMX2, ENO4, FAM204A, FAM24A, FAM24B, FAM53B, FANK1, FGFR2, FOXI2, FRG2B, FUOM, GFRA1, GLRX3, GPR26, GRK5, HMX2, HMX3, HSPA12A, HTRA1, IKZF5, INPP5A, INPP5F, INSYN2A, JAKMIP3, KCNK18, KNDC1, LHPP, LRRC27, MCMBP, MGMT, MKI67, MMP21, MTG1, NANOS1, NKX1-2, NKX6-2, NPS, NSMCE4A, OAT, PAOX, PDZD8, PLEKHA1, PLPP4, PNLIP, PNLIPRP1, PNLIPRP2, PNLIPRP3, PPP2R2D, PRAP1, PRDX3, PRLHR, PSTK, PTPRE, PWWP2B, RAB11FIP2, RGS10, SCART1, SEC23IP, SFXN4, SHTN1, SLC18A2, SPMIP5, SPRN, STK32C, SYCE1, TACC2, TCERG1L, TEX36, TIAL1, TRUB1, TUBGCP2, UROS, UTF1, VAX1, VENTX, WDR11, ZNF511, ZRANB1

Column: 41586_2017_BFnature22973_MOESM2_ESM.xlsx-GRP3_GISTIC_DEL-1p36_22
Caption: Supplementary TablesThis file contains a detailed summary of germline and somatic genomic alterations detected in the MB series. (XLSX 749 kb)
Genes (121): ACAP3, ACOT7, ACTRT2, AGRN, AJAP1, ANKRD65, ARHGEF16, ATAD3A, ATAD3B, ATAD3C, AURKAIP1, B3GALT6, C1QTNF12, C1orf159, C1orf174, CA6, CALML6, CAMTA1, CCDC27, CCNL2, CDK11A, CDK11B, CEP104, CFAP74, CHD5, CLSTN1, CPTP, CTNNBIP1, DFFB, DNAJC11, DVL1, ENO1, ERRFI1, ESPN, FAAP20, FNDC10, GABRD, GNB1, GPR153, GPR157, H6PD, HES2, HES3, HES4, HES5, ICMT, INTS11, ISG15, KCNAB2, KLHL17, KLHL21, LRRC47, LZIC, MEGF6, MIB2, MMEL1, MMP23B, MORN1, MRPL20, MXRA8, NADK, NMNAT1, NOC2L, NOL9, NPHP4, OR4F16, OR4F29, OR4F5, PANK4, PARK7, PER3, PERM1, PEX10, PHF13, PIK3CD, PLCH2, PLEKHG5, PLEKHN1, PRDM16, PRKCZ, PRXL2B, PUSL1, RER1, RERE, RNF207, RNF223, RPL22, SAMD11, SCNN1D, SDF4, SKI, SLC25A33, SLC2A5, SLC2A7, SLC35E2B, SLC45A1, SMIM1, SPSB1, SSU72, TAS1R1, TAS1R3, THAP3, TMEM201, TMEM240, TMEM278, TMEM52, TNFRSF14, TNFRSF18, TNFRSF25, TNFRSF4, TNFRSF9, TP73, TPRG1L, TTC34, TTLL10, UBE2J2, UTS2, VAMP3, VWA1, WRAP73, ZBTB48

Column: 41586_2017_BFnature22973_MOESM2_ESM.xlsx-GRP3_GISTIC_DEL-2q37_1
Caption: Supplementary TablesThis file contains a detailed summary of germline and somatic genomic alterations detected in the MB series. (XLSX 749 kb)
Genes (223): AAMP, ABCA12, ABCB6, ACKR3, ACSL3, AGAP1, AGFG1, AGXT, ALPG, ALPI, ALPP, ANKMY1, ANKZF1, ANO7, AP1S3, AQP12A, AQP12B, ARL4C, ARMC9, ARPC2, ASB1, ASB18, ASIC4, ATG16L1, ATG4B, ATG9A, ATIC, B3GNT7, BARD1, BCS1L, BOK, C2orf72, CAB39, CAPN10, CATIP, CCL20, CDK5R2, CFAP65, CHPF, CHRND, CHRNG, CNOT9, CNPPD1, COL4A3, COL4A4, COL6A3, COPS7B, COPS8, COPS9, CPS1, CRYBA2, CTDSP1, CUL3, CXCR1, CXCR2, CYP27A1, D2HGDH, DAW1, DES, DGKD, DIS3L2, DNAJB2, DNER, DNPEP, DOCK10, DRC11, DTYMK, DUSP28, ECEL1, EFHD1, EIF4E2, EPHA4, ERBB4, ESPNL, FAM124B, FARP2, FARSB, FBXO36, FEV, FN1, GAL3ST2, GBX2, GIGYF2, GLB1L, GMPPA, GPBAR1, GPC1, GPR35, GPR55, HDAC4, HDLBP, HES6, HJURP, HTR2B, IFT54, IGFBP2, IGFBP5, IHH, IKZF2, ILKAP, ING5, INHA, INPP5D, IRS1, ITM2C, KCNE4, KCNJ13, KIF1A, KLHL30, LANCL1, LRRFIP1, MAB21L4, MFF, MLPH, MOGAT1, MREG, MROH2A, MRPL44, MTERF4, MYL1, NDUFA10, NEU2, NEU4, NGEF, NHEJ1, NMUR1, NPPC, NUCLEOLIN, NYAP2, OBSL1, OR6B2, OR6B3, OTOS, PASK, PAX3, PDCD1, PDE6D, PECR, PER2, PID1, PLCD4, PNKD, PPP1R7, PRKAG3, PRLH, PRR21, PRSS56, PSMD1, PTMA, PTPRN, RAB17, RAMP1, RBM44, RESP18, RETREG2, RHBDD1, RNF25, RNPEPL1, RPL37A, RTP5, RUFY4, SAG, SCG2, SCLY, SERPINE2, SGPP2, SH3BP4, SLC11A1, SLC16A14, SLC19A3, SLC23A3, SLC4A3, SMARCAL1, SNED1, SNORC, SP100, SP110, SP140, SP140L, SPAG16, SPATA3, SPEG, SPHKAP, SPP2, STK11IP, STK16, STK25, STK36, TEX44, THAP4, TIGD1, TM4SF20, TMBIM1, TMEM169, TMEM198, TNP1, TNS1, TRIP12, TRPM8, TTLL4, TUBA4A, TUBA4B, TWIST2, UBE2F, UGT1A1, UGT1A10, UGT1A3, UGT1A4, UGT1A5, UGT1A6, UGT1A7, UGT1A8, UGT1A9, USP37, USP40, VIL1, VWC2L, WDFY1, WNT10A, WNT6, XRCC5, ZFAND2B, ZNF142
